Paper: PMC6123723 (part 4 of 4)
Gene lists read by software from the paper's tables and supplementary files (Rummagene). Names were converted to human gene symbols, whatever the organism studied; row order is not kept.

Column: 42003_2018_37_MOESM3_ESM.xls-Sheet1-Unnamed_176
Caption: of mitochondrial-regulating gene signatures from 58 pre-defined gene sets containing mitochondrial-associated genes (Supplementary Data **1**)  Supplementary Data 1
Genes (7): ACSS1, MPC2, NARS2, NDUFA9, NFS1, SCO2, TXN2

Column: 42003_2018_37_MOESM3_ESM.xls-Sheet1-Unnamed_177
Caption: of mitochondrial-regulating gene signatures from 58 pre-defined gene sets containing mitochondrial-associated genes (Supplementary Data **1**)  Supplementary Data 1
Genes (7): FXN, GPT2, MCEE, MRPS15, MTCH2, NDUFAF5, PRKAB2

Column: 42003_2018_37_MOESM3_ESM.xls-Sheet1-Unnamed_178
Caption: of mitochondrial-regulating gene signatures from 58 pre-defined gene sets containing mitochondrial-associated genes (Supplementary Data **1**)  Supplementary Data 1
Genes (7): ABAT, COQ5, MRPL17, RARS2, SLC25A22, SMDT1, UQCRB

Column: 42003_2018_37_MOESM3_ESM.xls-Sheet1-Unnamed_179
Caption: of mitochondrial-regulating gene signatures from 58 pre-defined gene sets containing mitochondrial-associated genes (Supplementary Data **1**)  Supplementary Data 1
Genes (6): IMMT, NDUFB11, NSUN4, SDHB, TACO1, TOMM70

Column: 42003_2018_37_MOESM3_ESM.xls-Sheet1-Unnamed_180
Caption: of mitochondrial-regulating gene signatures from 58 pre-defined gene sets containing mitochondrial-associated genes (Supplementary Data **1**)  Supplementary Data 1
Genes (6): COX11, DDX3X, DNAJC11, GCDH, MFN1, MMAA

Column: 42003_2018_37_MOESM3_ESM.xls-Sheet1-Unnamed_181
Caption: of mitochondrial-regulating gene signatures from 58 pre-defined gene sets containing mitochondrial-associated genes (Supplementary Data **1**)  Supplementary Data 1
Genes (6): ECI1, GFM1, MRPL23, PPTC7, SLC25A5, SNCA

Column: 42003_2018_37_MOESM3_ESM.xls-Sheet1-Unnamed_182
Caption: of mitochondrial-regulating gene signatures from 58 pre-defined gene sets containing mitochondrial-associated genes (Supplementary Data **1**)  Supplementary Data 1
Genes (6): GOT2, MAOA, MRPL11, MRPL21, MRPS14, TMEM14C

Column: 42003_2018_37_MOESM3_ESM.xls-Sheet1-Unnamed_183
Caption: of mitochondrial-regulating gene signatures from 58 pre-defined gene sets containing mitochondrial-associated genes (Supplementary Data **1**)  Supplementary Data 1
Genes (6): COX4I1, MRPL11, TUFM, UQCRFS1, VDAC3, WARS2

Column: 42003_2018_37_MOESM3_ESM.xls-Sheet1-Unnamed_184
Caption: of mitochondrial-regulating gene signatures from 58 pre-defined gene sets containing mitochondrial-associated genes (Supplementary Data **1**)  Supplementary Data 1
Genes (6): MPV17L2, MRPS15, NDUFS6, SLC25A23, SLC25A32, SLC3A1

Column: 42003_2018_37_MOESM3_ESM.xls-Sheet1-Unnamed_185
Caption: of mitochondrial-regulating gene signatures from 58 pre-defined gene sets containing mitochondrial-associated genes (Supplementary Data **1**)  Supplementary Data 1
Genes (6): CREB1, DUSP18, MRPL13, OTC, SH3GLB1, TFAM

Column: 42003_2018_37_MOESM3_ESM.xls-Sheet1-Unnamed_186
Caption: of mitochondrial-regulating gene signatures from 58 pre-defined gene sets containing mitochondrial-associated genes (Supplementary Data **1**)  Supplementary Data 1
Genes (5): GSTK1, MRPL13, OXCT1, TNFSF10, UQCC1

Column: 42003_2018_37_MOESM3_ESM.xls-Sheet1-Unnamed_187
Caption: of mitochondrial-regulating gene signatures from 58 pre-defined gene sets containing mitochondrial-associated genes (Supplementary Data **1**)  Supplementary Data 1
Genes (6): ATP5F1B, ATP5ME, CHCHD6, COX5B, MRPL22, MTERF3

Column: 42003_2018_37_MOESM3_ESM.xls-Sheet1-Unnamed_188
Caption: of mitochondrial-regulating gene signatures from 58 pre-defined gene sets containing mitochondrial-associated genes (Supplementary Data **1**)  Supplementary Data 1
Genes (5): ISCA2, NDUFB5, NDUFV1, PDK2, TIMM17B

Column: 42003_2018_37_MOESM3_ESM.xls-Sheet1-Unnamed_189
Caption: of mitochondrial-regulating gene signatures from 58 pre-defined gene sets containing mitochondrial-associated genes (Supplementary Data **1**)  Supplementary Data 1
Genes (6): ALAS1, ATP5IF1, ATP5MC1, MRPL4, POLG2, SLC25A16

Column: 42003_2018_37_MOESM3_ESM.xls-Sheet1-Unnamed_190
Caption: of mitochondrial-regulating gene signatures from 58 pre-defined gene sets containing mitochondrial-associated genes (Supplementary Data **1**)  Supplementary Data 1
Genes (6): DMPK, FECH, GCDH, HSPD1, MRPL33, PTRH2

Column: 42003_2018_37_MOESM3_ESM.xls-Sheet1-Unnamed_191
Caption: of mitochondrial-regulating gene signatures from 58 pre-defined gene sets containing mitochondrial-associated genes (Supplementary Data **1**)  Supplementary Data 1
Genes (6): ATP6V1D, COQ3, MTO1, RNF185, SLC25A3, TOMM34

Column: 42003_2018_37_MOESM3_ESM.xls-Sheet1-Unnamed_192
Caption: of mitochondrial-regulating gene signatures from 58 pre-defined gene sets containing mitochondrial-associated genes (Supplementary Data **1**)  Supplementary Data 1
Genes (6): ATP5PD, ETFBKMT, KGD4, LIAS, PYCR1, TMEM11

Column: 42003_2018_37_MOESM3_ESM.xls-Sheet1-Unnamed_193
Caption: of mitochondrial-regulating gene signatures from 58 pre-defined gene sets containing mitochondrial-associated genes (Supplementary Data **1**)  Supplementary Data 1
Genes (6): CYP11B2, LONP1, MRPL54, NDUFA5, OXCT1, SFXN4

Column: 42003_2018_37_MOESM3_ESM.xls-Sheet1-Unnamed_194
Caption: of mitochondrial-regulating gene signatures from 58 pre-defined gene sets containing mitochondrial-associated genes (Supplementary Data **1**)  Supplementary Data 1
Genes (6): MAOB, MRPS27, MRPS28, NDUFB6, SLC25A26, TRIM45

Column: 42003_2018_37_MOESM3_ESM.xls-Sheet1-Unnamed_195
Caption: of mitochondrial-regulating gene signatures from 58 pre-defined gene sets containing mitochondrial-associated genes (Supplementary Data **1**)  Supplementary Data 1
Genes (6): MCL1, ME2, MRPL32, MTX2, PLD6, SLC25A45

Column: 42003_2018_37_MOESM3_ESM.xls-Sheet1-Unnamed_196
Caption: of mitochondrial-regulating gene signatures from 58 pre-defined gene sets containing mitochondrial-associated genes (Supplementary Data **1**)  Supplementary Data 1
Genes (6): BAK1, COX7A1, DBT, HCCS, MRPL32, SUCLG2

Column: 42003_2018_37_MOESM3_ESM.xls-Sheet1-Unnamed_197
Caption: of mitochondrial-regulating gene signatures from 58 pre-defined gene sets containing mitochondrial-associated genes (Supplementary Data **1**)  Supplementary Data 1
Genes (6): FDX1, FLAD1, HADHB, NDUFA13, NDUFB2, NUDT1

Column: 42003_2018_37_MOESM3_ESM.xls-Sheet1-Unnamed_198
Caption: of mitochondrial-regulating gene signatures from 58 pre-defined gene sets containing mitochondrial-associated genes (Supplementary Data **1**)  Supplementary Data 1
Genes (6): BIK, CAD, MICU1, MRPS17, NDUFA9, SLC25A1

Column: 42003_2018_37_MOESM3_ESM.xls-Sheet1-Unnamed_199
Caption: of mitochondrial-regulating gene signatures from 58 pre-defined gene sets containing mitochondrial-associated genes (Supplementary Data **1**)  Supplementary Data 1
Genes (6): BCKDK, CRAT, DHTKD1, MRPS28, SLC25A25, TIMM10

Column: 42003_2018_37_MOESM3_ESM.xls-Sheet1-Unnamed_200
Caption: of mitochondrial-regulating gene signatures from 58 pre-defined gene sets containing mitochondrial-associated genes (Supplementary Data **1**)  Supplementary Data 1
Genes (6): ACSL4, ATP5PB, FH, MRPL3, SHMT2, TIMM50

Column: 42003_2018_37_MOESM3_ESM.xls-Sheet1-Unnamed_201
Caption: of mitochondrial-regulating gene signatures from 58 pre-defined gene sets containing mitochondrial-associated genes (Supplementary Data **1**)  Supplementary Data 1
Genes (6): MRPL35, NDUFAB1, PDHX, SLC25A24, SPG7, VDAC2

Column: 42003_2018_37_MOESM3_ESM.xls-Sheet1-Unnamed_202
Caption: of mitochondrial-regulating gene signatures from 58 pre-defined gene sets containing mitochondrial-associated genes (Supplementary Data **1**)  Supplementary Data 1
Genes (6): ABCA9, CNP, HADH, SLC25A42, TIMM13, TMLHE

Column: 42003_2018_37_MOESM3_ESM.xls-Sheet1-Unnamed_203
Caption: of mitochondrial-regulating gene signatures from 58 pre-defined gene sets containing mitochondrial-associated genes (Supplementary Data **1**)  Supplementary Data 1
Genes (6): ACAA2, COX7A1, COX7B2, FECH, SOD1, TOMM7

Column: 42003_2018_37_MOESM3_ESM.xls-Sheet1-Unnamed_204
Caption: of mitochondrial-regulating gene signatures from 58 pre-defined gene sets containing mitochondrial-associated genes (Supplementary Data **1**)  Supplementary Data 1
Genes (6): CRY1, ECH1, NT5M, SLC25A4, SPATA18, TFB1M

Column: 42003_2018_37_MOESM3_ESM.xls-Sheet1-Unnamed_205
Caption: of mitochondrial-regulating gene signatures from 58 pre-defined gene sets containing mitochondrial-associated genes (Supplementary Data **1**)  Supplementary Data 1
Genes (6): ACSM5, GATB, MRPL3, NDUFA5, PHYKPL, SDHC

Column: 42003_2018_37_MOESM3_ESM.xls-Sheet1-Unnamed_206
Caption: of mitochondrial-regulating gene signatures from 58 pre-defined gene sets containing mitochondrial-associated genes (Supplementary Data **1**)  Supplementary Data 1
Genes (6): ATP5PF, BCS1L, FLAD1, MRPS2, TIMM8B, TRIAP1

Column: 42003_2018_37_MOESM3_ESM.xls-Sheet1-Unnamed_207
Caption: of mitochondrial-regulating gene signatures from 58 pre-defined gene sets containing mitochondrial-associated genes (Supplementary Data **1**)  Supplementary Data 1
Genes (6): ATAD3B, ERAL1, IDH2, MICOS13, MRPS15, UQCR10

Column: 42003_2018_37_MOESM3_ESM.xls-Sheet1-Unnamed_208
Caption: of mitochondrial-regulating gene signatures from 58 pre-defined gene sets containing mitochondrial-associated genes (Supplementary Data **1**)  Supplementary Data 1
Genes (5): ATAD3A, CMC1, FPGS, ME2, VDAC2

Column: 42003_2018_37_MOESM3_ESM.xls-Sheet1-Unnamed_209
Caption: of mitochondrial-regulating gene signatures from 58 pre-defined gene sets containing mitochondrial-associated genes (Supplementary Data **1**)  Supplementary Data 1
Genes (6): ABHD10, GLUD1, MMUT, MRPL28, PDP1, RPS3

Column: 42003_2018_37_MOESM3_ESM.xls-Sheet1-Unnamed_210
Caption: of mitochondrial-regulating gene signatures from 58 pre-defined gene sets containing mitochondrial-associated genes (Supplementary Data **1**)  Supplementary Data 1
Genes (6): ACSL5, MRPL27, MTERF2, REXO2, SDHD, TSFM

Column: 42003_2018_37_MOESM3_ESM.xls-Sheet1-Unnamed_211
Caption: of mitochondrial-regulating gene signatures from 58 pre-defined gene sets containing mitochondrial-associated genes (Supplementary Data **1**)  Supplementary Data 1
Genes (6): CYP27A1, ETFBKMT, FXN, NDUFB10, SAMM50, SLC25A14

Column: 42003_2018_37_MOESM3_ESM.xls-Sheet1-Unnamed_212
Caption: of mitochondrial-regulating gene signatures from 58 pre-defined gene sets containing mitochondrial-associated genes (Supplementary Data **1**)  Supplementary Data 1
Genes (6): ATP5MG, GCDH, MLXIP, MRPL13, NFU1, PMPCA

Column: 42003_2018_37_MOESM3_ESM.xls-Sheet1-Unnamed_213
Caption: of mitochondrial-regulating gene signatures from 58 pre-defined gene sets containing mitochondrial-associated genes (Supplementary Data **1**)  Supplementary Data 1
Genes (6): HMGCL, NDUFA1, NDUFV2, SUPV3L1, TXNRD2, YARS2

Column: 42003_2018_37_MOESM3_ESM.xls-Sheet1-Unnamed_214
Caption: of mitochondrial-regulating gene signatures from 58 pre-defined gene sets containing mitochondrial-associated genes (Supplementary Data **1**)  Supplementary Data 1
Genes (6): ACADL, ALDH18A1, CPOX, MRPL21, MRPL9, PRDX5

Column: 42003_2018_37_MOESM3_ESM.xls-Sheet1-Unnamed_215
Caption: of mitochondrial-regulating gene signatures from 58 pre-defined gene sets containing mitochondrial-associated genes (Supplementary Data **1**)  Supplementary Data 1
Genes (6): ALDH4A1, HAGH, MUL1, NDUFS3, SURF1, TST

Column: 42003_2018_37_MOESM3_ESM.xls-Sheet1-Unnamed_216
Caption: of mitochondrial-regulating gene signatures from 58 pre-defined gene sets containing mitochondrial-associated genes (Supplementary Data **1**)  Supplementary Data 1
Genes (6): DAP3, FASTKD5, FLVCR1, IMMP1L, NPIPB3, TOMM40L

Column: 42003_2018_37_MOESM3_ESM.xls-Sheet1-Unnamed_217
Caption: of mitochondrial-regulating gene signatures from 58 pre-defined gene sets containing mitochondrial-associated genes (Supplementary Data **1**)  Supplementary Data 1
Genes (5): BID, GLRX5, NDUFAF1, PPIF, RMDN3

Column: 42003_2018_37_MOESM3_ESM.xls-Sheet1-Unnamed_218
Caption: of mitochondrial-regulating gene signatures from 58 pre-defined gene sets containing mitochondrial-associated genes (Supplementary Data **1**)  Supplementary Data 1
Genes (6): CIAPIN1, MRPL44, NDUFB10, NDUFS8, PIN4, TUFM

Column: 42003_2018_37_MOESM3_ESM.xls-Sheet1-Unnamed_219
Caption: of mitochondrial-regulating gene signatures from 58 pre-defined gene sets containing mitochondrial-associated genes (Supplementary Data **1**)  Supplementary Data 1
Genes (5): ACADSB, AGXT, IMMP2L, MTERF1, TRMT5

Column: 42003_2018_37_MOESM3_ESM.xls-Sheet1-Unnamed_220
Caption: of mitochondrial-regulating gene signatures from 58 pre-defined gene sets containing mitochondrial-associated genes (Supplementary Data **1**)  Supplementary Data 1
Genes (5): GRB10, HSPA1L, MRPL17, MRPL40, MRPS9

Column: 42003_2018_37_MOESM3_ESM.xls-Sheet1-Unnamed_221
Caption: of mitochondrial-regulating gene signatures from 58 pre-defined gene sets containing mitochondrial-associated genes (Supplementary Data **1**)  Supplementary Data 1
Genes (5): COQ8A, FAM3A, MIEF1, PTCD3, VDAC2

Column: 42003_2018_37_MOESM3_ESM.xls-Sheet1-Unnamed_222
Caption: of mitochondrial-regulating gene signatures from 58 pre-defined gene sets containing mitochondrial-associated genes (Supplementary Data **1**)  Supplementary Data 1
Genes (5): ABAT, ACADVL, HK1, TDRD7, TPO

Column: 42003_2018_37_MOESM3_ESM.xls-Sheet1-Unnamed_224
Caption: of mitochondrial-regulating gene signatures from 58 pre-defined gene sets containing mitochondrial-associated genes (Supplementary Data **1**)  Supplementary Data 1
Genes (5): CYCS, CYP24A1, MCCC2, MRPL15, SIRT3

Column: 42003_2018_37_MOESM3_ESM.xls-Sheet1-Unnamed_225
Caption: of mitochondrial-regulating gene signatures from 58 pre-defined gene sets containing mitochondrial-associated genes (Supplementary Data **1**)  Supplementary Data 1
Genes (5): CLPX, ECI2, LYRM7, NARS2, NDUFA2

Column: 42003_2018_37_MOESM3_ESM.xls-Sheet1-Unnamed_226
Caption: of mitochondrial-regulating gene signatures from 58 pre-defined gene sets containing mitochondrial-associated genes (Supplementary Data **1**)  Supplementary Data 1
Genes (5): CLPX, IARS2, MIPEP, MRPL24, SLC8A3

Column: 42003_2018_37_MOESM3_ESM.xls-Sheet1-Unnamed_227
Caption: of mitochondrial-regulating gene signatures from 58 pre-defined gene sets containing mitochondrial-associated genes (Supplementary Data **1**)  Supplementary Data 1
Genes (5): ANXA7, HSD17B8, HSPD1, PDK1, PRORP

Column: 42003_2018_37_MOESM3_ESM.xls-Sheet1-Unnamed_229
Caption: of mitochondrial-regulating gene signatures from 58 pre-defined gene sets containing mitochondrial-associated genes (Supplementary Data **1**)  Supplementary Data 1
Genes (5): AK3, HSD17B8, MRPL14, SBNO2, SRC

Column: 42003_2018_37_MOESM3_ESM.xls-Sheet1-Unnamed_230
Caption: of mitochondrial-regulating gene signatures from 58 pre-defined gene sets containing mitochondrial-associated genes (Supplementary Data **1**)  Supplementary Data 1
Genes (5): ABCE1, ALAS2, CYCS, MRPL13, MRPL24

Column: 42003_2018_37_MOESM3_ESM.xls-Sheet1-Unnamed_231
Caption: of mitochondrial-regulating gene signatures from 58 pre-defined gene sets containing mitochondrial-associated genes (Supplementary Data **1**)  Supplementary Data 1
Genes (5): ALAS2, MIPEP, MRPL13, MRPS22, RHBDL3

Column: 42003_2018_37_MOESM3_ESM.xls-Sheet1-Unnamed_232
Caption: of mitochondrial-regulating gene signatures from 58 pre-defined gene sets containing mitochondrial-associated genes (Supplementary Data **1**)  Supplementary Data 1
Genes (5): ABCG2, LYRM7, MPST, PUS1, YME1L1

Column: 42003_2018_37_MOESM3_ESM.xls-Sheet1-Unnamed_233
Caption: of mitochondrial-regulating gene signatures from 58 pre-defined gene sets containing mitochondrial-associated genes (Supplementary Data **1**)  Supplementary Data 1
Genes (5): AMT, ATP5MC3, CRAT, GRSF1, OCIAD2

Column: 42003_2018_37_MOESM3_ESM.xls-Sheet1-Unnamed_234
Caption: of mitochondrial-regulating gene signatures from 58 pre-defined gene sets containing mitochondrial-associated genes (Supplementary Data **1**)  Supplementary Data 1
Genes (5): ACSS1, ALDH7A1, ATP5F1D, PCCB, PPIF

Column: 42003_2018_37_MOESM3_ESM.xls-Sheet1-Unnamed_235
Caption: of mitochondrial-regulating gene signatures from 58 pre-defined gene sets containing mitochondrial-associated genes (Supplementary Data **1**)  Supplementary Data 1
Genes (5): ABCE1, BCL2A1, MRPL17, MRPS7, SLC25A42

Column: 42003_2018_37_MOESM3_ESM.xls-Sheet1-Unnamed_236
Caption: of mitochondrial-regulating gene signatures from 58 pre-defined gene sets containing mitochondrial-associated genes (Supplementary Data **1**)  Supplementary Data 1
Genes (5): COX4I1, EHHADH, HERC2, ME3, MRPL3

Column: 42003_2018_37_MOESM3_ESM.xls-Sheet1-Unnamed_237
Caption: of mitochondrial-regulating gene signatures from 58 pre-defined gene sets containing mitochondrial-associated genes (Supplementary Data **1**)  Supplementary Data 1
Genes (5): AK4, NFS1, PRODH, RAN, VDAC2

Column: 42003_2018_37_MOESM3_ESM.xls-Sheet1-Unnamed_238
Caption: of mitochondrial-regulating gene signatures from 58 pre-defined gene sets containing mitochondrial-associated genes (Supplementary Data **1**)  Supplementary Data 1
Genes (5): COX7C, DAO, IARS2, PCCA, PDK3

Column: 42003_2018_37_MOESM3_ESM.xls-Sheet1-Unnamed_239
Caption: of mitochondrial-regulating gene signatures from 58 pre-defined gene sets containing mitochondrial-associated genes (Supplementary Data **1**)  Supplementary Data 1
Genes (5): GFM2, KMO, MCCC1, THEM4, TK2

Column: 42003_2018_37_MOESM3_ESM.xls-Sheet1-Unnamed_240
Caption: of mitochondrial-regulating gene signatures from 58 pre-defined gene sets containing mitochondrial-associated genes (Supplementary Data **1**)  Supplementary Data 1
Genes (5): MRPS12, MRPS31, NNT, PCCA, PDK1

Column: 42003_2018_37_MOESM3_ESM.xls-Sheet1-Unnamed_241
Caption: of mitochondrial-regulating gene signatures from 58 pre-defined gene sets containing mitochondrial-associated genes (Supplementary Data **1**)  Supplementary Data 1
Genes (5): CLPB, LONP1, LYRM7, MRPL9, PNPT1

Column: 42003_2018_37_MOESM3_ESM.xls-Sheet1-Unnamed_242
Caption: of mitochondrial-regulating gene signatures from 58 pre-defined gene sets containing mitochondrial-associated genes (Supplementary Data **1**)  Supplementary Data 1
Genes (5): CASQ1, EPHA4, HMGCL, PDK1, SIRT3

Column: 42003_2018_37_MOESM3_ESM.xls-Sheet1-Unnamed_243
Caption: of mitochondrial-regulating gene signatures from 58 pre-defined gene sets containing mitochondrial-associated genes (Supplementary Data **1**)  Supplementary Data 1
Genes (5): HSPA9, MRPL11, MRPL49, PINK1, PTCD1

Column: 42003_2018_37_MOESM3_ESM.xls-Sheet1-Unnamed_244
Caption: of mitochondrial-regulating gene signatures from 58 pre-defined gene sets containing mitochondrial-associated genes (Supplementary Data **1**)  Supplementary Data 1
Genes (5): APP, COX7A2, NAGS, SLC25A41, TDRD7

Column: 42003_2018_37_MOESM3_ESM.xls-Sheet1-Unnamed_245
Caption: of mitochondrial-regulating gene signatures from 58 pre-defined gene sets containing mitochondrial-associated genes (Supplementary Data **1**)  Supplementary Data 1
Genes (5): HSPA1L, PCK2, PYGB, SOD1, TMEM126A

Column: 42003_2018_37_MOESM3_ESM.xls-Sheet1-Unnamed_246
Caption: of mitochondrial-regulating gene signatures from 58 pre-defined gene sets containing mitochondrial-associated genes (Supplementary Data **1**)  Supplementary Data 1
Genes (5): CHCHD10, ECHDC2, IFI27, LCAT, TRMT5

Column: 42003_2018_37_MOESM3_ESM.xls-Sheet1-Unnamed_247
Caption: of mitochondrial-regulating gene signatures from 58 pre-defined gene sets containing mitochondrial-associated genes (Supplementary Data **1**)  Supplementary Data 1
Genes (5): AGK, HCCS, MRPL17, PDK2, PIN4

Column: 42003_2018_37_MOESM3_ESM.xls-Sheet1-Unnamed_248
Caption: of mitochondrial-regulating gene signatures from 58 pre-defined gene sets containing mitochondrial-associated genes (Supplementary Data **1**)  Supplementary Data 1
Genes (5): ABCB7, DNM1L, GLRX5, HIBADH, MAP3K1

Column: 42003_2018_37_MOESM3_ESM.xls-Sheet1-Unnamed_249
Caption: of mitochondrial-regulating gene signatures from 58 pre-defined gene sets containing mitochondrial-associated genes (Supplementary Data **1**)  Supplementary Data 1
Genes (5): ATP5F1D, CLPX, COA7, IDH2, MRPL19

Column: 42003_2018_37_MOESM3_ESM.xls-Sheet1-Unnamed_250
Caption: of mitochondrial-regulating gene signatures from 58 pre-defined gene sets containing mitochondrial-associated genes (Supplementary Data **1**)  Supplementary Data 1
Genes (5): BCKDHA, MRPL36, PYCR2, SIRT4, SURF1

Column: 42003_2018_37_MOESM3_ESM.xls-Sheet1-Unnamed_251
Caption: of mitochondrial-regulating gene signatures from 58 pre-defined gene sets containing mitochondrial-associated genes (Supplementary Data **1**)  Supplementary Data 1
Genes (5): CHPF, SDHC, SLC25A30, SUPV3L1, TIMM9

Column: 42003_2018_37_MOESM3_ESM.xls-Sheet1-Unnamed_252
Caption: of mitochondrial-regulating gene signatures from 58 pre-defined gene sets containing mitochondrial-associated genes (Supplementary Data **1**)  Supplementary Data 1
Genes (5): BDH1, DECR1, PMPCA, SOX10, SUOX

Column: 42003_2018_37_MOESM3_ESM.xls-Sheet1-Unnamed_253
Caption: of mitochondrial-regulating gene signatures from 58 pre-defined gene sets containing mitochondrial-associated genes (Supplementary Data **1**)  Supplementary Data 1
Genes (5): CYBA, FARS2, MPC2, PEMT, PRDX3

Column: 42003_2018_37_MOESM3_ESM.xls-Sheet1-Unnamed_254
Caption: of mitochondrial-regulating gene signatures from 58 pre-defined gene sets containing mitochondrial-associated genes (Supplementary Data **1**)  Supplementary Data 1
Genes (5): ABCB7, GPAT2, LRPPRC, NDUFV2, SMDT1

Column: 42003_2018_37_MOESM3_ESM.xls-Sheet1-Unnamed_255
Caption: of mitochondrial-regulating gene signatures from 58 pre-defined gene sets containing mitochondrial-associated genes (Supplementary Data **1**)  Supplementary Data 1
Genes (5): ACADS, ASS1, MTX1, REXO2, UQCC3
